Source: Rummagene, which extracts columns of genes from supplementary tables. Genes are given as human symbols even where the study used another organism, and not in the table's order.

Genes (5): ERCC4 ERCC5 ERCC3 ERCC2 FEN1
Column: 1746-1448-2-11.nxml--human
Caption: repair gene homologs – both bacterial and eukaryotic – have been identified in the **2**  Selected gene homologies relevant to this workFEN-11XPDXPBXPGXPF

Paper: PMC1590041
